Paper: PMC9174185
Source: Rummagene, which extracts columns of genes from supplementary tables. Genes are given as human symbols even where the study used another organism, and not in the table's order.

Column: 41408_2022_686_MOESM2_ESM.xlsx-Table_S6_WGS_coding_mutations-Unnamed_6
Caption: with a normal physical exam. Her white blood cell count (WBC) was 9.08 × **1**  Supplementary Tables
Genes (26): SEC24A, SLC7A8, XPO1, PPP1R3A, PRSS23, CYP2D6, SF3B1, TOP6BL, CLDN17, FILIP1, ATG2A, FLG2, SSTR2, IGF1R, PHKA2, PSMD10, PTPRQ, LAMA1, DDR2, MGA, LARGE1, KIF25, CFAP221, AKAP6, POT1, SNX13

Column: 41408_2022_686_MOESM2_ESM.xlsx-Table_S11_scDNA_metadata-Supplementary_Table_11_Single-cell_DNA-seq_samples_metadata_and_genes_studied
Caption: with a normal physical exam. Her white blood cell count (WBC) was 9.08 × **1**  Supplementary Tables
Genes (32): BCOR, CXCR4, EZH2, RPS15, FBXW7, MAP2K1, POT1, CREBBP, LRP1B, CARD11, SETD2, NOTCH1, ZMYM3, EGR2, FAT1, NRAS, BTK, CD79B, TP53, KRAS, SPEN, CHD2, ATM, NFKBIE, MED12, BIRC3, BRAF, XPO1, PLCG2, SF3B1, MYD88, DDX3X
